Paper: PMC6521115
Gene lists read by software from the paper's tables and supplementary files (Rummagene). Names were converted to human gene symbols, whatever the organism studied; row order is not kept.

Column: marinedrugs-17-00233.nxml--Habitat
Genes (6): PLEKHM1 F5 F2 F3 CD80 NDUFA2
